Source: Rummagene, which extracts columns of genes from supplementary tables. Genes are given as human symbols even where the study used another organism, and not in the table's order.

Genes (11): ACKR2, ACOT9, ANO6, CPEB4, GPR158, HUNK, IL1R1, LIMA1, TAB3, TNS3, ZBTB21
Column: 41523_2024_685_MOESM1_ESM.pdf-0-Unnamed_0

Genes (11): BTC, CAB39, ERBB2, FBLN5, KLHL24, LIMCH1, LRIG3, MEGF9, MYO1B, RCAN1, SAT1
Column: 41523_2024_685_MOESM1_ESM.pdf-0-Unnamed_1

Genes (13): ACADSB, ALOX12B, ALOX5, CYGB, EGFR, GJA1, LCE2C, MIOX, NOX4, PEX3, SLC38A1, SLC39A7, WWTR1
Column: 41523_2024_685_MOESM1_ESM.pdf-1-driver

Genes (13): AKR1C2, BEX1, BMAL1, FNDC5, GPX4, LCN2, LIFR, MBOAT2, MEF2C, NDRG1, PARK7, PARP12, PARP6
Column: 41523_2024_685_MOESM1_ESM.pdf-1-suppressor

Genes (16): ACSL4, ALOX12B, ALOX5, ATG5, CS, CYBB, DUOX1, G6PD, HMOX1, HRAS, IREB2, KEAP1, LPCAT3, NOX4, PGD, TF
Column: 41523_2024_685_MOESM1_ESM.pdf-2-Unnamed_0

Genes (16): ADAM23, AKR1C2, AKR1C3, CCDC6, CIRBP, GPX4, HSPB1, KDM5C, KDM6B, LIFR, METTL14, NDRG1, PTPN6, RB1, SLC7A11, YAP1
Column: 41523_2024_685_MOESM1_ESM.pdf-2-suppressor

Genes (16): ALB, ANGPTL7, ASNS, BNIP3, DDIT3, DDIT4, DUSP1, GPT2, GPX2, JDP2, MT3, PCK2, SLC1A4, TSC22D3, UBC, VLDLR
Column: 41523_2024_685_MOESM1_ESM.pdf-2-unclassified

Genes (21): ANO6, ATF3, ATF4, CD82, CTSB, CYB5R1, ELOVL5, FADS1, HMGB1, IDH1, IFNG, IL1B, IL6, LONP1, MTDH, PANX1, PEX10, POR, PTEN, TNFAIP3, YY1AP1
Column: 41523_2024_685_MOESM1_ESM.pdf-4-TGFBR1

Genes (21): AIFM2, BCAT2, BMAL1, CA9, CAV1, CHMP5, FZD7, GCH1, GCLC, HIF1A, JUN, LAMP2, NR4A1, P4HB, PIK3CA, PIR, PLIN2, PROM2, RPTOR, SREBF1, ZFP36
Column: 41523_2024_685_MOESM1_ESM.pdf-4-NF2

Genes (9): AURKA, CAPG, CBR1, GABPB1, HNF4A, MMP13, NGB, STMN1, YWHAE
Column: 41523_2024_685_MOESM1_ESM.pdf-4-HIC1

Genes (21): ACADSB, AEBP2, BRD7, BRPF1, CDCA3, CYP4F8, GRIA3, INTS2, LIG3, LYRM1, MLLT1, MMD, OSBPL9, PEX3, PEX6, PHF21A, SLC25A28, SMAD7, SNCA, TFRC, TIMM9
Column: 41523_2024_685_MOESM1_ESM.pdf-5-AGPAT3

Genes (21): ABHD12, ATF2, BRD3, BRDT, CDH1, CP, DECR1, FNDC5, FXN, GDF15, IDH2, KDM3B, NCOA3, NEDD4L, NR5A2, PANX2, PARK7, PPARA, SIAH2, STK11, TFAP2A
Column: 41523_2024_685_MOESM1_ESM.pdf-5-PLA2G6

Genes (20): ACO1, ACSL1, CYGB, DDR2, DLD, GJA1, GSTZ1, IFNA10, IFNA5, IFNA8, KLF2, MDM2, MYCN, PAQR3, PRKCA, QSOX1, TOR2A, TRIM46, WWTR1, YTHDC2
Column: 41523_2024_685_MOESM1_ESM.pdf-6-HDDC3

Genes (21): AR, BEX1, COPZ1, CREB3, CREB5, FABP4, KIF20A, MLST8, MTF1, NUPR1, PARP10, PARP12, PARP15, PARP16, PARP3, PARP4, PARP6, PARP8, RBMS1, SIRT6, USP35
Column: 41523_2024_685_MOESM1_ESM.pdf-6-NEDD4

Paper: PMC11336197
